Source: Rummagene, which extracts columns of genes from supplementary tables. Genes are given as human symbols even where the study used another organism, and not in the table's order.

Genes (6): GAPDH, POU5F1, CXCL12, SOX2, ABCG2, NANOG
Column: 41598_2025_Article_34163.nxml-Table_2-Primary_antibody

Paper: PMC12855206
